Paper: PMC11035891
Source: Rummagene, which extracts columns of genes from supplementary tables. Genes are given as human symbols even where the study used another organism, and not in the table's order.

Column: fmicb-15-1381401.nxml-Table_1-Genes
Genes (6): CCL2, NOS2, IL6, MT-CO2, CXCL1, MMP3
